Paper: PMC2939392
Gene lists read by software from the paper's tables and supplementary files (Rummagene). Names were converted to human gene symbols, whatever the organism studied; row order is not kept.

Column: GRP2010-470468.nxml--SOCS_family
Caption: named suppressor of cytokine signaling (SOCS) represents a negative regulator for various cytokine signaling (**Table 1**)  Inducing factors of SOCS family proteins and suppressed signaling by SOCS family proteins (see [1, 3, 4])CISSOCS-1SOCS-2SOCS-3SOCS-4SOCS-5SOCS-6SOCS-7
Genes (6): SOCS6, SOCS5, SOCS3, CISH, SOCS1, SOCS2
